Paper: PMC12108299
Source: Rummagene, which extracts columns of genes from supplementary tables. Genes are given as human symbols even where the study used another organism, and not in the table's order.

Column: antioxidants-14-00528.nxml-Table_1-Gene
Genes (12): MYH6, MYOD1, CCND1, RPL7, MYOG, MYH2, CCNB1, CDK2, MYF5, MYH4, MYH7, MYH1
